Gene lists read by software from the paper's tables and supplementary files (Rummagene). Names were converted to human gene symbols, whatever the organism studied; row order is not kept.

Genes (1075): FDPS, EIF3H, CCL5, TNFRSF1A, POLD1, GRK5, NDUFAB1, PLCB3, COX6B2, NFYB, ATP5PD, ATP5F1E, GNAQ, PPARG, RPS6KA2, ANAPC11, HLA-DRA, NDUFS1, PIK3CB, PRKACB, ATP6V1F, CCL20, TAF4B, MYH10, PLCB2, TUBB, COL5A2, PDE7B, APAF1, SEPTIN8, CYBA, BRIP1, DCTN4, LEF1, TJP1, ATF2, BMAL1, TUBB3, CDH2, SELPLG, TNFRSF10B, LRP1, GTF2IRD1, CAMKK1, PRKAA2, NR1H3, MYC, ATP5MC3, CD2AP, XPO1, PDE11A, PTMA, BRCA1, TRADD, PFN4, GABRG1, CACNB4, ETS1, NDUFA13, SOCS2, ARC, RFXANK, MYH9, GABRA3, PIK3C3, WNT6, PDE1C, EPX, ADCY9, HLA-DPB1, GUCY1A2, SLC8A1, UQCR10, COX6C, PTAFR, COXFA4, SPN, MAPK10, ACTB, RYR1, PPP2R2B, TLR3, TNNT2, MAPK1, IKBKB, MLXIPL, CEBPA, FLNB, WNT5B, ATG5, SLX4, CXCR2, FZD5, CXCL10, MYBL2, HDAC10, NDUFS2, MAP2K2, COX6B1, NDUFA12, CASP3, SRSF7, H2BC14, MYL2, GSK3B, SHC3, NDUFC1, BBC3, CCND3, TGFBR2, AP2M1, NCAM1, CCND2, ATP5MC1, FANCE, ARPC5, STAT1, COL1A1, ADAM17, HK2, MET, FAN1, STAT3, CLTCL1, CLDN23, CFI, DNAH1, WNT7B, FLNA, TUBAL3, NDUFV2, UBE2G2, MAPK11, PSMC3, HNRNPK, LTB, ADCY5, PRKAA1, VCL, PPP1CB, KLC2, UBA1, RPA4, IFNB1, COX5A, MX1, PSMD7, EEA1, ADAR, HLA-B, FN1, BDNF, RAB5A, BIRC5, ACTN2, WDR48, ITGA10, CACNA1S, PPIF, ITGA2, RIGI, SLC2A1, SRSF4, NOD1, PXN, VEGFA, SAR1B, NFATC1, COL5A1, RELA, COL27A1, ADORA2A, NDUFS4, SERPINB9, BIRC2, SERPINB6, MYB, TAF10, TCF3, RAB5B, VCP, DAXX, CCNE1, MAD2L1, EGFR, SKP1, CHEK2, TAF5, THBS2, LAMB1, GNAL, NDUFB4, ATP5PO, CSF2, SEPTIN6, HTT, ATP6V0A1, ENTPD1, LAMB2, LAMB3, PKP2, RPS6KA3, CCNA2, ADRB1, CREB3L3, XIAP, WNT4, IL21R, NDUFA8, NDUFS3, ATF4, ITGAM, GATA3, UNG, POLR3G, GAD1, ENTPD3, NDUFS5, TNFSF13B, TNFRSF1B, COX7B2, ALS2, ITPR2, IFNGR2, ITGA11, CLTA, CANX, MAPT, H2BC26, SOCS1, NXT1, TRIM21, PRNP, CALR, IL1B, SDHB, TOP3A, HLA-A, ARPC3, CDKN2C, RO60, NUP214, SND1, EIF2AK2, BCL10, PPARA, NDUFA11, SREBF1, BCL2L11, PRKCD, TAF13, ACP5, PKN1, ERCC1, TNFRSF10D, NDUFB10, MED8, ATP5PF, NDUFA6, ACKR1, POLR2K, ROCK2, LRRK2, RYR2, CDK5R1, NFKBIE, DLG4, COL4A6, DNAJB1, HDAC1, RAB1B, ANAPC5, CD81, JAK3, POLB, COL4A1, IRS2, REST, RPA3, ATP6AP1, SDC1, RORA, TNFSF14, POLR3A, CFTR, CD1D, NDUFS7, RAG1, CBL, ARAF, DYNC1I1, SRC, ATP6V0B, ENTPD8, HBEGF, STAT5A, COL11A1, XBP1, ITGB6, NDUFB5, PDGFRB, IFIH1, TNF, CTNNB1, GRM3, NDUFA1, GAB1, IRAK4, VDAC3, PTK2, CBLC, CYC1, COL1A2, SRSF2, SLC12A2, SRPK1, TNFRSF14, BNIP3, ATP6V0D1, CRKL, RILP, PLCB4, TBK1, CR2, SHC1, CASP8, LDLR, FZD6, MYBL1, CACNA2D4, PML, POLR3C, KCNJ11, CACNG7, IL23A, TGFB2, HAP1, MSN, TJP2, USP1, RAC2, COL2A1, NFYA, PDE4A, CXCL1, CREM, ORAI1, EME1, TP53, HLA-DOB, GNAI3, ATP5MC2, EEF1A1, NCSTN, CD74, TELO2, H2BC12, SLC17A7, YWHAH, GABRE, DIAPH1, DNAJC3, CACNA2D3, TUBA1A, VDR, H2BC21, RNASEL, MAP3K7, CDK6, APC2, UQCR11, GUCY1B1, SRSF1, PTTG1, PDGFB, CACNA1B, DERL1, IDE, H2AZ1, CD44, CACNG6, TP73, TCF7L1, HDAC2, PTPRN2, PRKCQ, GRK6, WNT10B, BUB1B, EEF1D, PLEKHM2, GRIN3A, VIM, TGM2, ATM, HNF4A, H2AZ2, COX5B, LY96, IGF1R, PSMC5, GABRA2, H3-5, SOD2, PRKX, NECTIN2, CD36, POLE3, RAC3, GIT1, KPNA2, HSF1, TRAF1, CLDN3, ITGA3, FPR1, CACNG4, CARD9, UBE2L6, MSX2, FYN, IL18, TUBA1B, EIF4G2, CD40, CLOCK, GABRG2, CAT, DCLRE1C, PPP2R1B, LMNA, C2, IL6, JUP, NDUFV1, IFNAR1, AKT2, SPHK2, PIK3R3, TNFAIP3, SNRPD3, WNT3A, ATP5PB, HAT1, ITCH, NCK1, PAK1, RAN, WNT7A, GABBR2, TUBA3C, DYNC1LI1, MMP9, PLCG2, ATP6V0A4, SSB, HNF4G, NCK2, POLR2D, AKT3, MLH1, CD38, CTTN, TP53INP1, TLR1, CD8A, ADCY6, POLR3K, CXCL3, RELB, ILK, NFKBIB, PTK2B, UQCRC1, JUN, CASP10, FPR2, HCFC1, NDUFS6, DYNC2H1, ABL2, CLTB, NOD2, JAK1, SLC25A4, CCNA1, HHEX, CALML5, FAAP24, PRKCA, NCAM2, MAD2L2, ABL1, NDUFB11, RXRA, UQCRFS1, HSPA5, UBE2R2, SERPINB4, ROCK1, POLR2L, HCLS1, MAP3K1, FANCF, IFT57, RAB9B, TCF7, ALOX5, TNFRSF11A, H2AC8, PLA2G4A, RRAS, UQCRC2, ATF3, UQCRH, PDPK1, BACE2, ARPC2, FANCG, CFB, PDIA4, SEC61G, CTNNA1, NDUFA7, ATP6V1E2, LAMA4, IL18R1, TUBB2B, IRS1, CBLB, BRAF, MASP1, MACROH2A2, DVL2, NECTIN1, NDUFA3, HTRA2, POLR3D, CYP27B1, NDUFA10, PAX6, CDC34, APOA1, CREB5, EP300, ARPC1B, WASF1, RPS6KA6, TRAF6, MMP1, HIP1, DNAL4, TBPL1, MAP2K3, PKM, CDC27, ITGA2B, IL15, TPM2, C1S, BRCA2, ARRB2, CTSS, NDUFB9, CRK, SMAD2, ICA1, MAPK8, GRIN2A, TOP3B, TRAF5, PDGFRA, HSPA1A, KAT2A, CLDN15, NOTCH1, CLTC, RAP1A, AP2A2, ICAM1, TAB2, FZD9, CACNA2D1, IRF3, HSPA1L, CLDN18, BHLHA15, BCL2L13, NUP98, MME, KAT2B, NDUFS8, POLD4, HKDC1, TPM3, ANGPT1, UQCRB, GPSM1, BCAR1, NOS1, HDAC5, OAS1, COX8A, RAC1, HLA-DRB5, TH, CDC26, GNAO1, PRKG2, CACNG8, CAV1, ARHGEF12, HSPA9, SPHK1, PSMD2, SRSF9, PFN1, UBE2J2, EGR2, GNAS, SP100, F11R, TAF4, NEFM, ITGA4, PDGFA, EIF2AK3, C3AR1, TNFRSF10A, ANAPC4, RHOG, ARHGAP10, ANAPC10, IFNAR2, TCF7L2, TNFRSF10C, APH1B, RMI1, VDAC1, TRRAP, IKBKE, PRKAG2, TGFB1, NFATC2, BAD, SNRPD1, CSK, OAS3, PDE3B, TMPRSS2, EMD, CORO1A, NDUFV3, JAM3, CALML3, HLA-C, LAMA1, POLR2E, CREB1, TRAF2, APOL1, MUS81, THBS3, PMS2, RPA1, NFYC, SNCAIP, CAMK2A, CCND1, JAK2, H2BC11, DNM2, ATP2A2, ANAPC2, C1R, RAB7A, GRIN3B, SAR1A, RB1, JAM2, LAMA3, ITGB7, BACE1, SERPINB2, IKBKG, PKIA, RAP1B, F2RL1, KDELR3, CIITA, NXT2, IDO1, ADA, TG, TAP1, TTN, SKP2, SERPINB3, LAMA2, TBP, NDUFB2, STAT6, THBS1, PDE2A, HBS1L, SERPINE1, ITGAV, TNFSF10, STAT5B, ARF1, ATP6V1B2, BIRC7, HSPB1, APOE, DNM1, GNG12, RAE1, SDC2, TNFSF11, NCF1, NEDD4, ELK1, BID, IL12RB1, C5, WNT9A, MAVS, HDAC3, CSNK2A2, CAMK4, MRC2, POLD3, PSEN2, NOP53, LSP1, IL7R, VDAC2, ITGA1, CXCR1, IFIT1, HRAS, RORC, LCK, POLR2H, WNT2B, GTF2I, SP1, NTRK2, COX7C, H2AX, CXCL2, ATP6V0C, YWHAG, FZD8, GRIN2D, H2AC6, ATP6V1E1, HLA-G, ITGB2, HDAC6, IL2RB, DMD, CUL1, SRSF6, PLA2G4E, DDX39B, FZD2, SNCA, REV3L, GPX1, POLE4, GNB3, KAT5, CACNB3, PIK3CA, CFLAR, NFKB2, CAPN2, GJA1, IRAK2, TSPO, POLR1C, PPP2CB, SGCB, LAMP1, RAB1A, GNAZ, PER1, CACNA1C, TCIRG1, NRF1, ARHGEF26, GYPC, RANBP3, FADD, LEPR, PLCG1, POLE, PINK1, NDUFA2, UBE2T, MAPK13, UBA7, NRP1, POLR2G, RPA2, RACK1, PLA2G4B, DOCK1, ATP5F1B, DVL1, ELANE, AP2S1, ADAM10, FZD1, PTEN, CCNE2, PYCARD, PIK3CD, RANBP1, UCHL1, COX4I1, DVL3, TLR2, ADORA1, SGCG, PRPH, H2AJ, EEF1A2, IL12A, TLN2, DDB2, PRKAG1, GNG11, NLRP3, E2F1, HSPG2, FOSL1, MARCKSL1, PPP2R2A, ADCY7, AP2A1, TYK2, MAP3K11, ITGA6, BCL2L1, APH1A, ARPC1A, ITGA5, KSR1, ATRIP, PFN2, PLA2R1, EGR3, THOP1, YWHAE, PPARGC1A, DRD2, BUB3, E2F2, KRT18, AP2B1, NCF2, MDM2, PPP2R2C, POLR2B, IFNGR1, CHEK1, ACTC1, SERPINB1, AKAP8L, CLDN1, SEC61A1, TUBB4B, ATP5F1C, ITPR1, IL4R, COMP, APP, CLDN4, RPS6KA1, POLR2I, LAMC1, ALYREF, IL11, CDC16, UBE2G1, WNT11, DSC2, POLD2, CFD, HDAC8, CAV2, CACNA2D2, CLDN9, NR5A2, CAMK2D, WNT16, ADIPOR2, LYN, KLC4, EIF4G3, C1QBP, MAP3K5, GNA12, MAOA, UQCRQ, ACTN4, CRTC1, MAOB, STAT2, CFL1, ADCY3, CXCL12, NDUFB7, PRKCE, NKX6-1, GPS2, MLX, GNA11, PSMD3, POLR2F, CRTC2, CDC20, PKN3, DDX3X, SRF, IRF1, LAMP2, FLNC, PDE4D, RIPK1, HDAC4, COX7A2, H2AC25, CFH, PLA2G4C, IL6R, GNB2, CRH, CASP7, GUCY1A1, FZD7, PSMC4, EIF3E, PARK7, PPP2CA, HNRNPUL1, ADORA2B, UBE2D2, SIRT1, ATP5F1D, KLRC1, WNT5A, BAX, SRSF3, COL5A3, PSMD13, POLR2A, PPP2R1A, CREB3L1, DSG1, GAPDH, HLA-DQB1, CDC42, IL1A, GNAI2, DDB1, POLH, TAF9B, IRAK1, TICAM1, POLI, MAP2K4, TUBA1C, GNB4, MAPK14, C4B, TAB1, TAF6, HDAC7, ATP6V1H, PTPN11, GNA15, ITGA7, SERPING1, FAAP100, SLC29A1, NUCLEOLIN, MAF, KDELR1, SIN3A, MYD88, GRIA1, CDKN1B, WNT3, KRT10, CD14, CREB3L2, NRAS, PPP3CB, PPP3CA, POLR3E, PRKAB2, ATP6V1A, PPP1R1B, VCAM1, FANCB, IL1R2, ATP6V0E2, OCLN, MAPK12, PALB2, TLR5, CSF1, FGR, HBA1, PPP3R1, PLCB1, C3, TLR4, LAMC2, GNG4, DLG1, SLC2A4, TUBB6, BLNK, RHOA, PRKACA, PTPRZ1, FZD4, INSR, CPE, ATP6V0D2, BCL2, DSP, PKN2, PTGS2, ATP5F1A, SERPINB10, CAMKK2, GRK3, CSF3, CLK1, DNAI1, TOMM40L, NLRX1, IL2RG, CXCL8, MRAS, CYCS, GNA13, MACROH2A1, SOD1, WASF2, GABRQ, TERT, CAMK2B, DNAH2, MAPK3, HSPD1, MAP2K1, HLA-DMA, DNAH3, TUBA4A, IL1R1, CSNK2A1, GNB5, APBB1, COL3A1, ITGB4, IL12RB2, ITGB1, GNG10, DCTN2
Column: 41598_2017_19010_MOESM14_ESM.xlsx-ZsG_vs_LN1-Unnamed_240
Caption: of each CoGE related to each 8 + 2 hallmarks. See also Supplementary Tables **7A**  Supplementary table 7A

Genes (5): ICOSLG, B3GALT1, SCNN1G, COMP, HTR1B
Column: 41598_2017_19010_MOESM14_ESM.xlsx-LN1_vs_LN2-Unnamed_31
Caption: of each CoGE related to each 8 + 2 hallmarks. See also Supplementary Tables **7A**  Supplementary table 7A

Genes (125): CTNNA1, STEAP3, ZBTB17, IRS1, PPARD, FZR1, CHUK, MYD88, RPS6KA1, EIF4E2, CLCF1, COL5A1, WWTR1, GNA12, GTF2H1, CASP3, PLCB3, MAPKAPK2, MAP3K6, DAXX, ELK1, RAD21, RYR1, HDAC1, TEAD3, AP2A1, AP2B1, PRKAB1, PIAS1, ITGA5, GRB2, BCL2L1, WTIP, EI24, UNC13B, ZFYVE9, CDC42, PDHB, WNT7B, SENP2, TFDP1, ACAA1, ANAPC5, ARNT, RRAS, CRKL, LATS2, NOTCH1, PFKP, SCRIB, SREBF1, CUL1, GNA11, SMAD2, SLC25A5, ITCH, ADORA2B, STIM1, CTBP1, AKT2, MAP2K7, MAP2K3, DGKD, SLC27A4, PRKD2, YAP1, MED12, MAP2K1, RHOA, PPP2CA, ERCC3, PXN, PHKG2, MED4, SCP2, ERBB2, EEF2, RAF1, GRIN2D, HDAC2, ACOX3, TAF6, WNT7A, RXRA, E2F1, SRF, PTAFR, CRTC2, STAT5A, YWHAH, MOB1A, CSNK2A2, CCND3, MAP3K11, RALBP1, PTK2B, ATP6V1C1, PRKCD, NAPA, RAC1, AKT1S1, NFKBIB, COL6A2, CEBPB, SMURF1, MGLL, ABL1, CRK, ITPR3, VAV2, PPP2CB, TAOK3, PRKCE, ATP1A1, CDKN2C, PIP4K2C, STAT6, ADIPOR2, MED16, LPAR2, PRKACA, FADD, ARAF, MAP2K2, PIP5K1C
Column: 41598_2017_19010_MOESM14_ESM.xlsx-LN1_vs_LN2-Unnamed_41
Caption: of each CoGE related to each 8 + 2 hallmarks. See also Supplementary Tables **7A**  Supplementary table 7A

Genes (98): RAF1, TAOK3, LPAR2, WTIP, CDKN2C, MAPKAPK2, LATS2, RAC1, RHOA, MYD88, WWTR1, FZR1, MOB1A, SREBF1, E2F1, YAP1, VAV2, FADD, MAP2K2, PFKP, HDAC1, NOTCH1, ACAA1, AKT2, PRKCE, RALBP1, MED12, MAP2K7, MAP2K1, RXRA, WNT7B, PRKACA, PRKAB1, AKT1S1, PPARD, MED16, ARNT, CCND3, NFKBIB, RAD21, CHUK, SENP2, PHKG2, TEAD3, CSNK2A2, CTBP1, MAP3K6, WNT7A, CEBPB, IRS1, CRK, MAP3K11, CDC42, PRKD2, PRKCD, TFDP1, GRB2, MED4, PIP4K2C, STAT5A, BCL2L1, PDHB, ADORA2B, GNA12, RRAS, EXOC7, SCRIB, HDAC2, ITCH, DGKD, ITPR3, YWHAH, ELK1, DAXX, PPP2CA, ERBB2, EIF4E2, PTK2B, PLCB3, ANAPC5, ACOX3, ATP1A1, PPP2CB, CASP3, CUL1, MAP2K3, SMAD2, PIP5K1C, CTNNA1, SRF, RPS6KA1, PXN, SLC27A4, SCP2, ZBTB17, ABL1, ARAF, CRKL
Column: 41598_2017_19010_MOESM14_ESM.xlsx-LN1_vs_LN2-Unnamed_43
Caption: of each CoGE related to each 8 + 2 hallmarks. See also Supplementary Tables **7A**  Supplementary table 7A

Genes (137): U2AF2, SYVN1, TOP3A, NHLRC1, ZNF274, U2SURP, ITCH, STEAP3, HBS1L, SMURF1, SNRPB, MED12, HDAC1, RAF1, CPSF1, PPP2CA, ABCC10, ITPR3, SRSF9, GGCT, PIAS1, AKT2, IRS1, CSNK2A2, MAP2K7, CTNNA1, CDC42, PRKCD, RBM22, MAPKAPK2, IMPDH1, E2F1, ABL1, EIF4A3, BCL2L1, WDR82, PLCB3, DAZAP1, TEAD3, PIP4K2C, CES2, MYD88, STAT5A, MGRN1, UBE2N, ATG13, ABCB8, FADD, CHUK, DGKD, ABCC1, ANAPC5, MED4, AIFM1, RXRA, EI24, CUL1, PIP5K1C, EIF4E2, PTK2B, CEBPB, PRKCE, NFKBIB, PSEN2, GTF2H1, CAPN2, UBA1, POLA2, ATP1A1, RHOA, YWHAH, PFKP, PXN, ERBB2, SNRPD1, SMAD2, GSTO2, ARNT, UPF1, NXT1, MLH1, CRKL, MAP2K3, VAV2, TFDP1, DHX16, PRKACA, PDHB, WTIP, UBE2K, CAPN1, XRCC6, CCND3, MOB1A, UBE2D3, TRIM32, GRB2, CASP3, RAD23B, UBE2Q1, WWTR1, PUF60, ZMAT2, MAP2K2, RPS6KA1, SMG5, RAD21, CRK, UBE2L3, FZR1, ARAF, PPIL2, HDAC2, ZBTB17, NOTCH1, CTNNBL1, TREX1, PRKAB1, PABPC1, SCRIB, LATS2, SUGT1, WNT7B, MED16, SF3A2, CDKN2C, YAP1, MAP2K1, ATG3, PPP2CB, WNT7A, ERCC3, POLR2L, RNASEH2C, ALDH3A1, RAC1, RFK
Column: 41598_2017_19010_MOESM14_ESM.xlsx-LN1_vs_LN2-Unnamed_45
Caption: of each CoGE related to each 8 + 2 hallmarks. See also Supplementary Tables **7A**  Supplementary table 7A

Genes (85): NUDT5, BCL2L1, PGM2, PDE5A, ELK1, GTF2H1, ACAA1, MOB1A, RALBP1, ABL1, RAD23B, CCND3, MAPKAPK2, XRCC6, IMPDH1, HDAC1, STAT5A, ERBB2, AKT2, HDAC2, ARAF, GRB2, ADORA2B, PPARD, EIF4E2, ZBTB17, RHOA, PPP2CA, RRAS, PXN, RXRA, ACOX3, IRS1, YWHAH, UAP1, RNASEH2C, MAP2K3, PLCB3, RAC1, NANS, ERCC3, MAP2K7, VAV2, CRKL, CTPS1, AKT1S1, CRK, WTIP, E2F1, PMM2, POLR2L, MAP2K1, FZR1, RAD21, WNT7A, CDC42, YAP1, CHUK, CUL1, WNT7B, WWTR1, SCP2, RPS6KA1, RAF1, ANAPC5, PPP2CB, SCRIB, PRKACA, ITPR3, CDKN2C, SMAD2, TFDP1, SLC27A4, MAP2K2, PRKAB1, LATS2, POLA2, TEAD3, LPAR2, AMPD2, GMPPA, PFKP, CTNNA1, PDE8A, PRKD2
Column: 41598_2017_19010_MOESM14_ESM.xlsx-LN1_vs_LN2-Unnamed_47
Caption: of each CoGE related to each 8 + 2 hallmarks. See also Supplementary Tables **7A**  Supplementary table 7A

Genes (81): MAP2K2, CLCF1, MAP2K7, CRKL, ITPR3, CUL1, PTK2B, EEF2, PRKCE, CDC42, COL5A1, AP2B1, NOTCH1, CRK, IRS1, ARAF, ERBB2, EIF4E2, WNT7A, MAP2K1, NFKBIB, FADD, ARHGEF1, NLN, ITGA5, CEBPB, SENP2, MGLL, ADORA2B, PPARD, PDHB, PPP2CA, AP2A1, WNT7B, GNA12, PRKCD, MAP2K3, RHOA, AKT2, DCTN6, STAT5A, BCL2L1, PRKACA, ABL1, ITCH, ATP6V1C1, ELK1, HDAC2, RALBP1, COL6A2, ARNT, MAPKAPK2, VAV2, GRB2, PRKAB1, PIAS1, PPP2CB, PSEN2, MAML1, CCND3, CSNK2A2, GNA11, CTBP1, HDAC1, ALAS1, RAC1, STAT6, PXN, UQCRB, CHUK, RYR1, CASP3, MMAB, RRAS, PLCB3, RAF1, NAPA, DCTN5, ATP1A1, UNC13B, SLC46A1
Column: 41598_2017_19010_MOESM14_ESM.xlsx-LN1_vs_LN2-Unnamed_49
Caption: of each CoGE related to each 8 + 2 hallmarks. See also Supplementary Tables **7A**  Supplementary table 7A

Genes (251): RPS6KA1, CAPN2, U2AF2, SRP68, SRPRB, MRPS9, AKT2, WNT7B, NXT1, HGS, CTNNA1, RAC1, ACOX3, ALDH9A1, CTBP1, CHMP6, PLXNA1, ALG9, STAT6, MEF2D, TRIM32, PPP2CB, IARS1, NUP88, CASP3, NHLRC1, GLA, CD63, CTNNBL1, SENP2, CRK, WASF1, EPHB4, PSMA4, DOLK, NOTCH1, ACAA1, VAV2, UBQLN1, AAAS, PLCB3, MYD88, PC, CSNK2A2, PSMD3, B3GNT3, ARNT, SCP2, MAPKAPK2, SUGT1, SLC27A4, MED4, PPARD, DNAJC6, PXN, STX18, WNT7A, COL6A2, MAP2K3, UBE2K, PSMC3, ACER3, EIF2AK1, PRKCSH, AARS2, SMAP1, VPS37C, EIF2AK4, S1PR3, CNOT3, IARS2, CDC42, ZNF274, RPL15, MRPL27, AMFR, SLC25A5, GRB2, EIF4E2, DNAJC5, ALG2, NUP58, IRS1, SNF8, TARS3, SUMO3, SMAD2, UBE2Q1, MGAT5B, ARFGAP1, ZFYVE9, NUP62, FZR1, ATP6V1C1, SKIC8, RRAS, PABPC1, AP2B1, VPS4B, CHMP4B, PSMB6, F12, MAP2K1, CERS2, ELK1, PSMB10, SGSH, KDSR, XPO5, CUL1, UBE2L3, FH, SMPD2, KCNN4, ITCH, CNOT10, VARS2, NFE2L2, LDLRAP1, DCTN6, FARSA, PIP5K1C, HDAC1, SF3A2, ASAP2, PFKP, PTK2B, SNRPD1, ITGA5, PSMD14, TJAP1, FUT4, PDE5A, POLR2L, EXOSC10, CRKL, MAP2K7, ARAP1, HDAC2, U2SURP, OTUD5, MGRN1, PUF60, VAPA, SYVN1, RAD23B, PRKCE, RBM22, CFL1, PIAS1, POMP, FADD, EIF1, CYLD, PPIL2, ITPR3, EPN1, PRKCD, DCTN5, CCND3, CHUK, UBE2N, VAMP3, SMURF1, ABL1, RYR1, LPAR2, MED12, ARHGEF7, PATL1, ZMAT2, RXRA, PTAFR, GIT2, PHKG2, GALNT14, RHOA, RAF1, GGA3, RAB11FIP5, ERBB2, ARHGEF1, HERPUD1, PPP1R15A, BCL2L1, RBSN, RAE1, UPF1, CLCF1, STAT5A, PIGO, ATP1A1, RPP38, NARS1, COL5A1, UBE2D3, BAG2, SNRPB, MED16, NAPA, EIF4A3, GNA11, PPP2CA, PAFAH1B1, SEC24B, XBP1, SEC13, TNFRSF21, TACC3, PLA2G15, TUBB4B, TFDP1, STIM1, NFKBIB, SRF, VCL, SRSF9, RARS2, ARAF, AP2A1, LIMK1, PIGG, SLC38A5, NSFL1C, GNA12, EDC4, SH3GL1, NUP43, ANAPC5, ADORA2B, DPAGT1, PIP4K2C, CANX, GRIN2D, DERL1, PSMD4, CAPN1, EIF2AK3, PRKACA, WFS1, PSEN2, GOSR1, BET1L, UNC13B, DHX16, PDHB, MAP2K2, LPCAT4, UBA1, STX6, CEBPB
Column: 41598_2017_19010_MOESM14_ESM.xlsx-LN1_vs_LN2-Unnamed_51
Caption: of each CoGE related to each 8 + 2 hallmarks. See also Supplementary Tables **7A**  Supplementary table 7A

Genes (199): NOTCH1, SMPD2, LPAR2, BET1L, NUDT5, CRKL, EXTL3, MRPS9, WNT7A, MMUT, PC, SREBF1, PCYT1A, ITGA5, STIM1, RHOA, STX18, HACD2, MED12, AMPD2, PGP, NDST1, SLC27A4, CERS2, MED4, PMM2, IDH3G, MAPKAPK2, CTPS1, MGAT5B, PRKACA, PEX26, PIP4K2C, HDAC2, ABL1, ALDH9A1, RALBP1, RPL15, GPAT4, PDXK, EEF2, PGM2, GOT2, ATP5F1A, MAP2K7, SMOX, SLC25A5, HDAC1, PIP5K1C, EHMT2, GMPPA, DAXX, GOSR1, ALDH18A1, SCP2, MEF2D, RFK, PRKCE, MMAB, ARNT, MGLL, GSTO2, EXT1, SRF, FH, UAP1, MED16, CDC42, MAP2K2, RXRA, ARAF, MVD, STX6, PTK2B, TAOK3, EXOC7, RPS6KA1, ICMT, COQ7, AKT1S1, ISYNA1, CANX, RAF1, COQ3, PRKAB1, RAC1, ALDH3A1, PPP2CB, FADS1, NANS, GGCT, PSMD4, GNA12, ECHS1, CRTC2, SLC46A1, UQCRB, GALNT14, GNA11, BCL2L1, AHCYL1, FUT4, COL5A1, PIGG, ADIPOR2, ALG9, PAFAH1B1, GRB2, PFKP, ERCC3, ALG2, ACOX3, IDH3B, POMP, ELK1, GPD1L, CD63, PDE5A, MBOAT7, PLCB3, PANK3, ERBB2, LPCAT4, MAT2B, IDH3A, CRK, ALAS1, PSMB6, TAF6, GRIN2D, ABCC1, EHMT1, DOLK, CCND3, PDHB, MAP2K3, MCAT, PSMB10, CHUK, B3GNT3, DGAT1, ITPR3, PSMD14, PHKG2, AKT2, KDSR, GGA3, PNPLA6, WNT7B, PRDX1, YWHAH, PPP2CA, SGSH, EIF4E2, VAMP3, ACAA1, PDE8A, PSMD3, IRS1, IMPDH1, GLA, COL6A2, CYP27B1, POLA2, DGKD, RYR1, ATP1A1, PTAFR, NSD3, CNDP2, DPAGT1, PSMC3, GTF2H1, PLA2G15, PSMA4, EI24, KCNN4, MAP2K1, B3GALT6, MRPL27, ACER3, ADO, ATP6V1C1, CASP3, PPARD, HS3ST3B1, STAT5A, POLR2L, PIGO, ADORA2B, VAV2, PTDSS2, RRAS, PTGES, PRKCD, MAP3K11, AHCYL2, MAP3K6, STEAP3
Column: 41598_2017_19010_MOESM14_ESM.xlsx-LN1_vs_LN2-Unnamed_53
Caption: of each CoGE related to each 8 + 2 hallmarks. See also Supplementary Tables **7A**  Supplementary table 7A

Genes (137): CLCF1, RHOA, PRKCD, AKT2, ATP6V1C1, CRK, RAF1, CANX, NHLRC1, MYD88, CAPN2, ZFYVE9, PIP4K2C, VPS4B, TUBB4B, MED16, ATG13, ARAF, OTUD5, SNF8, SRP68, CTNNA1, FZR1, YAP1, DNAJC6, ATG3, PRKCE, MRC2, VAMP3, ITPR3, CHUK, RXRA, SMAD2, COL5A1, TREX1, RPP38, CDC42, PIP5K1C, UBE2D3, HDAC2, CAPN1, CUL1, CSNK2A2, VPS37C, FADD, MOB1A, MAP2K3, SCRIB, ARHGEF1, VAV2, RCL1, TRIM32, RPL15, ITCH, GTPBP4, MAP2K1, CASP3, UBE2Q1, STAT6, CYLD, WNT7B, UBE2L3, ARAP1, WWTR1, MED12, PPP2CB, NXT1, NFKBIB, HDAC1, ATP1A1, TEAD3, LATS2, STX18, RAB11FIP5, SH3GL1, VCL, PPIL2, IRS1, RBSN, CHMP6, UBE2N, PFKP, HGS, PPP2CA, PRKACA, MED4, MGRN1, MRPS9, ARFGAP1, CFL1, CRKL, COL6A2, CCND3, SYVN1, AIFM1, LDLRAP1, SRPRB, UBE2K, PXN, NOTCH1, TBL3, ANAPC5, MAP2K7, WNT7A, POLR2L, BCL2L1, WTIP, ITGA5, WASF1, GRB2, CEBPB, PLCB3, MAP2K2, UBA1, NFYC, PTK2B, LIMK1, ASAP2, GIT2, STAT5A, MRPL27, TNFRSF21, F12, CHMP4B, SMURF1, STIM1, SUGT1, PRKAB1, RAC1, DGKD, AP2A1, YWHAH, SMAP1, ADIPOR2, AP2B1, EPN1, PIAS1
Column: 41598_2017_19010_MOESM14_ESM.xlsx-LN1_vs_LN2-Unnamed_55
Caption: of each CoGE related to each 8 + 2 hallmarks. See also Supplementary Tables **7A**  Supplementary table 7A

Genes (65): SMAD2, SRF, ELK1, SLC7A1, ALDH3A1, FADD, ITPR3, RAC1, VAV2, CRK, TFG, FSCN1, PRKCE, PXN, MLLT1, CCND3, HDAC2, ARNT, CTBP1, MAP2K1, HDAC4, CEBPB, PPARD, HDAC1, FLI1, CDKN2C, ERBB2, ZBTB17, CD63, ABL1, NOTCH1, CRKL, AKT2, GRB2, RXRA, ARAF, ITGA5, IRS1, E2F1, ARHGEF1, TFE3, MAPKAPK2, DAPK3, BCL2L1, SCRIB, CHUK, RRAS, PRKACA, YWHAH, ABCC1, GSTO2, CDC42, MLH1, FH, RHOA, STAT5A, CTNNA1, RAF1, MAP2K2, CASP3, GTF2H1, WNT7B, CDK9, RALBP1, WNT7A
Column: 41598_2017_19010_MOESM14_ESM.xlsx-LN1_vs_LN2-Unnamed_57
Caption: of each CoGE related to each 8 + 2 hallmarks. See also Supplementary Tables **7A**  Supplementary table 7A

Genes (126): SNRPD1, RAF1, RAB1B, GRB2, MAP3K11, EIF2AK3, BCL2L1, YWHAH, ITCH, RRAS, AKT2, MAP2K3, WASF1, CRTC3, HDAC1, FURIN, TAF6, NRF1, PSMD4, CEBPB, CRTC2, AP2B1, ALS2, KRT10, DERL1, MAP2K1, POLR2L, SMAD2, FAAP100, COL5A1, FANCC, FANCI, CCND3, PSMD14, FADD, STAT5A, NFYC, CHUK, RAC1, EIF2AK4, GRIN2D, UBA1, PTK2B, MCRS1, WNT7A, PSEN2, HBS1L, KAT5, CSK, EIF2AK1, IRS1, NOTCH1, PRKCE, E2F1, XBP1, LMNA, GNA11, STAT6, PXN, PIAS1, TUBB4B, PSMD3, CSNK2A2, PLEKHM2, CDC42, CUL1, CYP27B1, CTNNA1, PLCB3, SLC25A5, RANBP3, CRKL, MAP2K7, CASP3, ATP5F1A, SREBF1, ADIPOR2, RPS6KA1, ANAPC5, HAT1, RHOA, SRF, PSMC3, MAP2K2, HSF1, VCL, PRKCD, PRKACA, PDE8A, UBE2L3, HDAC4, GNA12, MRC2, CAPN2, NFKBIB, MLH1, PPP2CB, SNRPB, ITGA5, PTAFR, MYD88, ATP6V1C1, ARHGAP10, RAE1, NXT1, ABL1, CRK, ADORA2B, PRKAB1, ARAF, CDKN2C, DAXX, RXRA, UQCRB, ELK1, WNT7B, AP2A1, TOP3A, RYR1, CFL1, SRSF9, HDAC2, ITPR3, CANX, CAPN1, PPP2CA
Column: 41598_2017_19010_MOESM14_ESM.xlsx-LN1_vs_LN2-Unnamed_59
Caption: of each CoGE related to each 8 + 2 hallmarks. See also Supplementary Tables **7A**  Supplementary table 7A

Genes (236): MAP4K1, TLR2, CCL2, TBPL1, FZD6, IL20RA, GABRP, TAF9, TNFSF11, SMAD5, KCNB1, CYP1A1, BUB1B, CCNB2, ITGB4, MAP2K7, GTF2H4, MAP2K6, CCNA2, SULT2B1, INHBE, CBLC, MAP2K5, VDAC1, E2F5, MCL1, GPC4, TAF5, LAMTOR3, RXRB, CPLX1, JUNB, ANAPC10, THEM4, LPAR3, CDC20, RAP1GAP, F2R, PIK3C2G, PARD6A, STK3, ETS2, SPRY1, ARRB2, NKD1, CDC26, COL4A4, STAT4, HMMR, HSD17B1, CCND3, NOTCH1, EIF4E, TP73, FOXO1, PPM1D, EDN1, DBF4, STAT5B, DKK1, HDAC3, TYK2, UGT1A6, RASSF6, TAF11, CDKN1B, MAPKAPK3, PLA2G4A, MYB, MLST8, FGFR4, TAF4B, FZD5, ULK3, CALML5, TAF7, IL15RA, SYNGAP1, FABP5, PIAS4, ACSBG2, PLA2G6, YWHAE, ANAPC11, PTTG1, COL2A1, SFN, CSNK1G2, IFNE, ITGA2, MAD2L1, ORC2, SRD5A3, RPS6KA1, TEAD4, GRIA1, SPRY2, RASAL1, TBP, LPAR2, SCD, CCNB1, MYC, TFDP2, SKP1, PLA2G4E, SMAD1, FKBP4, CCNA1, CTNNBIP1, ELOB, GNA15, TNXB, GHR, GLI1, CCND2, NOTCH3, CISH, LAMA2, BCL6, ADORA2B, PLK1, IL6R, PLA2G4B, GTF2H2, STEAP3, COL4A1, RUVBL1, ADRB2, TICAM1, EEF2, HSD17B6, TAS2R5, BIRC3, ATF4, INSR, PDHA1, CDKN1C, FZD10, HSD11B2, ID4, PLA2G12A, CAMK2D, ATP6V1B1, CFTR, CHEK2, CPT2, RGL2, MAPK10, CAMK2B, PPP2CA, LPAR6, NKD2, PIK3CB, GADD45B, PITX2, AKR1C1, CCNH, SREBF1, CDC37, ATP1A1, DBI, ATP6V1E2, FKBP5, SOCS7, MAPT, PRKAG1, RPS6KB1, CDC23, ID2, HSPB1, ATP6V0B, ADRA1A, FGFR3, MED16, RORC, PLA2G2A, ITGA10, CSNK1A1, CDK7, APC2, PPP2R5D, CAMKK1, MKNK2, RAC3, CSF1R, ATP1B3, RPS6, ULK2, RASSF5, MAP2K2, CAMKK2, FZR1, ACACA, SLC27A4, GABRG2, AXIN2, DRD2, PFKM, SLC27A6, PRKAB2, DDB2, AKR1D1, IL20RB, STK11, SESN2, THRA, AKR1C3, GP1BA, VDAC3, SCNN1G, EIF4EBP1, MED24, SLC2A4, TP53, PLD2, GUCY1A1, SKP2, CDC25C, GAB2, RPS6KB2, CD82, DUSP1, IFNB1, ECSIT, GTF2IRD1, GDF9, ACOX2, ESR1, GTF2H2C, RAPGEF5, PERP, DDIT4, DVL2, FBXW11, PRKX
Column: 41598_2017_19010_MOESM14_ESM.xlsx-LN1_vs_LN2-Unnamed_61
Caption: of each CoGE related to each 8 + 2 hallmarks. See also Supplementary Tables **7A**  Supplementary table 7A

Genes (160): DDIT4, CPT2, ELOB, CCL22, ETS2, FABP5, FBXW11, ACACA, SLC2A4, DBF4, ULK3, MAPT, EIF4E, PPP2CA, ANAPC10, SOCS7, NOTCH1, ATP1B3, PRKAR1B, PLA2G6, PIAS4, MAP4K1, CCNA2, PLA2G4A, CDC23, DKK1, PIK3C2G, PRKAB2, STK11, ANAPC11, CCNH, GPC4, CAMK2D, MED24, BUB1B, SYNGAP1, CISH, MAP2K2, ORC2, CCNB2, RASSF5, IL6R, RUVBL1, E2F5, PIK3CB, ARRB2, INSR, FKBP5, ACSBG2, MKNK2, MED16, NOTCH3, ADORA2B, FOXO1, MLST8, FGFR4, STK3, LPAR2, RPS6, TEAD4, DBI, SLC27A4, ESR1, CCND2, EIF4EBP1, MAPK10, CAMK2B, FZR1, FZD5, CCNB1, CSNK1A1, DRD2, FZD6, PLK1, BCL6, RPS6KB2, LAMTOR3, TFDP2, CCL2, GAB2, MAP2K5, CSF1R, MYC, RASAL1, SKP1, MAP2K6, MAPKAPK3, HSPB1, PLD2, JUNB, CTNNBIP1, FZD10, ATF4, CCNA1, RGL2, FKBP4, RPS6KA1, SREBF1, PRKX, GRK7, BIRC3, SLC27A6, PDHA1, CBLC, RAC3, AXIN2, PARD6A, RXRB, CDC25C, DVL2, PTTG1, SCD, PLA2G12A, CCND3, FGFR3, MAP2K7, NKD2, GADD45B, PLA2G2A, TICAM1, STAT5B, TP53, DUSP1, CDC20, YWHAE, LPAR3, MAD2L1, ACOX2, EDN1, ID2, GRK6, ULK2, F2R, RAP1GAP, SFN, TNFSF11, PRKAG1, CDK7, HDAC3, CXCR1, CDC26, TRIP10, CHEK2, SKP2, PLA2G4E, CDKN1C, RPS6KB1, ECSIT, SMAD1, TP73, CCL27, ATP1A1, APC2, THRA, CALML5, RAPGEF5, NKD1, RASSF6, CDKN1B, PLA2G4B
Column: 41598_2017_19010_MOESM14_ESM.xlsx-LN1_vs_LN2-Unnamed_63
Caption: of each CoGE related to each 8 + 2 hallmarks. See also Supplementary Tables **7A**  Supplementary table 7A

Genes (236): THRA, PYM1, ZMAT2, FZD6, CFTR, DAPP1, CD86, NECTIN1, ATP1B3, CISH, ADH5, SESN2, INSR, CCNH, SKP1, PPP2CA, CDC26, CCNA1, GRK7, POLR3E, KLHL13, GSTA4, POLR2F, CCNB1, POLR1C, TP53, XAB2, UPP1, UGT1A6, GGT6, MAP2K5, TNFSF11, GLUD2, ADH6, CYP1A1, AXIN2, E2F5, GADD45B, FIP1L1, CCL2, SRM, YWHAE, NEIL2, POLL, EIF4A3, NOTCH3, CBLC, PARD6A, MAP2K7, BUD31, ATG4B, PIAS4, CDC20, GSS, CD82, MKNK2, CCND3, HDAC3, ICAM3, TFDP2, RBM22, GTF2H2, GLUD1, STK11, F11R, EIF4E, ABCA5, UCK2, LSM4, NCAM2, TOP3B, ORC2, CDC25C, ULK2, PRKAB2, MED16, NTHL1, EIF4EBP1, ULK3, RPA1, PRKAR1B, FBXW11, RPS6, ANPEP, FLAD1, CHEK2, CDKN1B, MPG, GSTO2, CCND2, CUL7, RPS6KA1, IL18, MAD2L1, MID1, GSTP1, MAPK10, PRPF4, RPS6KB2, ATP1A1, CNTN1, SNU13, SNRPD3, PIK3CB, CDK7, CASP1, PRPF38A, CD99, DFFB, HLA-DPB1, CDKN1C, TICAM1, STEAP3, VTCN1, PLK1, EDN1, IFNB1, DVL2, TOP3A, PLA2G4A, CCNB2, CPSF4, SMAD1, ALDH3B2, AKR7A2, ERCC5, ID2, CCL22, CXCR1, PPP2R5D, SOCS7, FZD10, SLC2A4, BUB1B, MAP2K2, POLR3D, TEAD4, PMS2, RNMT, AKR1C1, RAD23A, PRKAG1, LSM2, RPS6KB1, SNRPD1, NLGN4Y, PLA2G4B, CDC23, JUNB, PELO, SF3B5, RAD50, PERP, PDHA1, UPF1, PTTG1, CALML5, EME1, STAT5B, TXNDC12, ATF4, FOXO1, PPIL1, APC2, TP73, MYC, BCL6, RASSF6, PPM1D, IMPDH1, ODC1, RAC3, NKD1, POLR3G, ATG4C, CAMK2D, UBE2D2, CLDN15, XRCC4, CCNA2, DBF4, HLA-DPA1, PPIE, FZR1, ARRB2, CDC34, GRK6, HNRNPA3, ERCC8, BIRC3, DPYS, IRF7, ANAPC10, MAP2K6, RFC4, POLR2H, NOTCH1, NAA38, GGCT, IL15RA, BIVM, ITPA, ABCA4, PRKX, RXRB, GCLC, CAMK2B, SF3A2, UBE2G2, GTF2H2C, SKP2, DDB2, GAB2, ACP3, RNASEH2A, ESR1, CASP6, STK3, SNRPE, IMPDH2, ATG4D, PLA2G4E, MED24, ANAPC11, IL6R, RBM8A, POLR2E, CCL27, ELOB, ENDOG, TXNL4A, FZD5, SFN, HLA-DOB, LSM7, PIK3C2G
Column: 41598_2017_19010_MOESM14_ESM.xlsx-LN1_vs_LN2-Unnamed_65
Caption: of each CoGE related to each 8 + 2 hallmarks. See also Supplementary Tables **7A**  Supplementary table 7A

Genes (190): STK3, POLL, POLR1C, PRUNE1, GUCY1A1, CAMK2B, ULK2, RASAL1, POLR2D, SYNGAP1, UCK2, TP53, DRD2, CCNB1, NT5M, AK3, LPAR3, MAP2K6, CYB5R1, PRKX, PLA2G4A, SMAD1, ADSL, BIVM, INSR, SKP1, APRT, PDE5A, CPT2, UPP1, RGL2, FBXW11, PAPSS1, FGFR3, GNPDA1, ERCC5, CCNA2, BCL6, DBI, CHEK2, GLUD2, SCD, RASSF5, ERCC8, CALML5, PLA2G4B, RPS6KB2, RPS6KA1, RFC4, POLR2G, MAPK10, CAMK2D, F2R, APC2, LPAR2, NKD1, CDKN1B, CCNA1, CA5B, NME2, STAT5B, DERA, RXRB, PLA2G6, NUDT2, HEXB, PRPS2, MAP2K7, FZR1, PFAS, PLA2G4E, POLR3G, RAPGEF5, CCND3, YWHAE, PRKAB2, NTPCR, ANAPC10, CCNB2, FABP5, MAPKAPK3, RPA1, POLR3E, RAC3, FOXO1, NT5C, POLR1H, GAB2, CDC25C, ACSBG2, XRCC4, PIK3CB, GALK1, EIF4EBP1, RAP1GAP, NME1, AXIN2, GADD45B, ID2, PARD6A, GTF2H2C, RPS6, CDKN1C, ADPRM, DCTPP1, TXNRD3, BUB1B, PLA2G2A, ULK3, GMPR, RAD23A, DVL2, CDC20, CDC26, FGFR4, POLR2E, POLR2H, FZD6, ENTPD1, PLK1, PGLS, GART, MYC, CSF1R, PRKAG1, PLA2G12A, ORC2, ETS2, POLR2F, POLR3D, GUCY2D, RPS6KB1, GLUD1, POLR1E, AK2, PTTG1, PFKM, TP73, SLC27A4, SKP2, CCNH, TFDP2, GTF2H2, MAP2K2, GFUS, ITPA, FCSK, HSPB1, PPP2CA, CDK7, NME1-NME2, DBF4, IMPDH2, MAD2L1, NUDT5, CDC23, EIF4E, DHODH, ANAPC11, MLST8, SFN, GLUL, ENTPD2, NME3, FZD5, DPYS, SLC2A4, RASSF6, SLC27A6, CCND2, CA12, IMPDH1, STK11, PLD2, E2F5, ADORA2B, RAD50, TEAD4, PPP2R5D, CTPS2, CBLC, FZD10, POLR1B, ACOX2, DDIT4, NUDT16, RNASEH2A, GMDS, HDDC3, TKT
Column: 41598_2017_19010_MOESM14_ESM.xlsx-LN1_vs_LN2-Unnamed_67
Caption: of each CoGE related to each 8 + 2 hallmarks. See also Supplementary Tables **7A**  Supplementary table 7A

Genes (177): PPOX, COX5A, CPLX1, UQCRC2, LAMA2, EPRS1, CSNK1A1, GABRG2, COX5B, MAP2K7, SLC5A1, IFNB1, PIK3CB, UQCRH, IFNE, MT2A, CNTN1, COX7C, PLD2, SLC11A1, COX6C, ESR1, COL2A1, F11R, SLC26A6, SYNGAP1, VTCN1, RGL2, ATOX1, TNNT2, IL15RA, SPRY1, FZD6, ADORA2B, CAMK2B, ADRB2, DVL2, HMBS, JUNB, TNFSF11, CAMKK1, HMOX2, MAPKAPK3, PPP2CA, UQCRB, EEF2, BIRC3, NCAM2, SCNN1G, RASSF5, FBXW11, MAPK10, GHR, HSD11B2, CSNK1G2, GP1BA, CBLC, MAP2K2, COL4A4, MAP2K6, TYK2, IL20RB, CD99, DKK1, APC2, PLA2G4E, CAMKK2, CCL22, UQCR10, RASAL1, PPP2R5D, PRKAG1, RUVBL1, PIAS4, HLA-DOB, GRK7, FGFR4, GUCY1A1, ATF4, CCL2, FGFR3, GPC4, GAB2, ITGA2, IL6R, CCND2, RAC3, NKD2, COX4I1, PLA2G4B, TP53, MT1F, EIF4E, ETS2, SPRY2, CD86, SFN, ITGB4, NR3C2, CSF1R, ATP6V1E2, GLI1, MAML3, SOCS7, NOTCH1, CLDN15, ATP6V0B, CDKN1B, TNXB, HLA-DPA1, MKNK2, UQCRQ, MMAB, MAP2K5, PLA2G12A, STAT4, ATP1B3, CISH, RPS6KB2, RAPGEF5, ATP6V1B1, GABRP, CXCR1, CCL27, THOP1, CAMK2D, INSR, ICAM3, EDN1, ANPEP, HLA-DPB1, NLN, AXIN2, NLGN4Y, EIF4EBP1, RPS6, ARRB2, KCNJ2, PLA2G6, PLA2G4A, UQCR11, STEAP1, DYNC2H1, CYC1, FZD10, CALML5, FZD5, MYC, PDHA1, NKD1, SKP1, COX8A, PLA2G2A, RPS6KB1, NOTCH3, ELOB, HMMR, PRKAB2, RFNG, HSPB1, ALAS1, GRK6, STAT5B, NECTIN1, COX10, ITGA10, UGT1A6, IL20RA, MT1X, PRKX, GRIA1, UQCRC1, ATP1A1, COL4A1, CTNNBIP1, CCND3, ADRA1A
Column: 41598_2017_19010_MOESM14_ESM.xlsx-LN1_vs_LN2-Unnamed_69
Caption: of each CoGE related to each 8 + 2 hallmarks. See also Supplementary Tables **7A**  Supplementary table 7A

Paper: PMC5792437 (part 51 of 66)
